Paper: PMC13664428
Source: Rummagene, which extracts columns of genes from supplementary tables. Genes are given as human symbols even where the study used another organism, and not in the table's order.

Column: v1.xml-Table_2-Codon
Genes (16): CGA GUCY2C TSHZ1 ATM GGCT TGM2 GCA SERPINA1 CAT UGT8 AGA QPCT GCG GLS GLYAT GAA
